Gene lists read by software from the paper's tables and supplementary files (Rummagene). Names were converted to human gene symbols, whatever the organism studied; row order is not kept.

Genes (41): ARID1A, CEBPB, CTTN, DNAJB6, DUT, DYRK1B, EHMT1, ERBB2, ERBB4, FABP1, FGFR1, FOSL1, FOXA2, GLIS2, HCK, HNF1A, HNF4A, IRF2BP2, ITK, JAK1, KDM1A, MGA, NFKBIA, PGR, PIAS3, PLK1, PRKCB, PSMC3IP, SCNN1A, SCNN1B, SFN, SIRPA, SMAD7, SOCS3, SOX2, STAT2, TRIM32, TWIST1, UBE2E2, WT1, ZEB1
Column: pr4c00269_si_002.xlsx-Table_S6-Table_S6_Results_of_Causal_Network_Analysis_using_IPA

Genes (9): A1BG, ARID1A, CEBPB, EHMT1, ERBB2, FOXA2, JAK1, PGR, WT1
Column: pr4c00269_si_002.xlsx-Table_S6-Unnamed_8

Paper: PMC11385380
